Paper: PMC7476208
Gene lists read by software from the paper's tables and supplementary files (Rummagene). Names were converted to human gene symbols, whatever the organism studied; row order is not kept.

Column: fimmu-11-01916.nxml--Abbreviation
Caption: no differences in relative protein levels or the differential protein secretion between the groups (**Table 3**)  Immune-related proteins in cell supernatantsUnstimulatedCCL28MCP-3CCL23CXCL1StimulatedTWEAKNPXstim-NPXunstimPD-L1LAP TGF-beta-1
Genes (6): CCL23, CCL28, CCL7, CD274, CXCL1, TNFSF12
